Paper: PMC5724816
Gene lists read by software from the paper's tables and supplementary files (Rummagene). Names were converted to human gene symbols, whatever the organism studied; row order is not kept.

Column: pone.0189453.s001.xlsx-Fig_4_cytokines-Unnamed_0
Caption: species of mice (r = 0.83, P<0.0001) (Fig 1D) (See detailed individual data in **S1 Dataset**)  (XLSX)  Click here for additional data file
Genes (6): CXCL1 IL10 IL17A CCL5 CXCL5 IL6
